Gene lists read by software from the paper's tables and supplementary files (Rummagene). Names were converted to human gene symbols, whatever the organism studied; row order is not kept.

Genes (92): CUL7, CENPE, PSMB1, ERCC8, PSMA6, PSMD13, AMFR, POMP, DMC1, UBE2M, ATAD5, PSMB7, EMSY, FZR1, BBC3, KIF20B, DAB2IP, UBE2E2, CIZ1, UBE2J1, KNL1, ZRANB1, FBXO7, FBXL4, FBXO4, HERC2, PSMB2, UBE2Q1, PPP2R5B, CCNG2, WBP2, CTSC, DIABLO, PSMD12, CUL2, PSMB3, CCNB3, UBOX5, TP53AIP1, PRF1, DTL, BRIP1, STEAP3, PITHD1, ASPM, UBE4A, UBXN6, ZER1, UBE2E1, PSMD6, ANAPC7, TNFRSF10D, PTMS, PARP2, BTF3, CUL4A, STIL, TNFRSF10B, HK1, ABCB5, DFFB, RGCC, FBXO9, JAZF1, ANP32B, STOML2, CYB5R3, PSMA2, ADIPOR1, PARP3, KIF18A, XPO7, DET1, ARL4A, UBE2C, HERC3, PIP5K1B, PSMC4, GORAB, GMPS, TPX2, TUBA1C, CDC26, SFRP2, TXNL1, BIRC7, UBE4B, RAD23B, RAB5B, CDKL1, PSMB6, FBXW8
Column: NIHMS1500764-supplement-2.xlsx-Table_S18_List_of_KD_genes-Table_S18_Key_Driver_genes_ranked_by_enrichment_ratio
Caption: measures. In total 4,303 study participants were included. The sample characteristics are presented in **Supplemental Table 1**

Paper: PMC6405310
